Paper: PMC12779732 (part 2 of 3)
Gene lists read by software from the paper's tables and supplementary files (Rummagene). Names were converted to human gene symbols, whatever the organism studied; row order is not kept.

Column: 125_2025_6605_MOESM2_ESM.xlsx-ESM_table_5-Unnamed_21
Genes (541): A1CF ABCC4 ABHD14A ABLIM1 ACVR1C ADCY2 ADH1A ADRA2A AFP AGT AIG1 AKAP12 ALB ALCAM ALDH1A1 AMBP AMIGO2 AMN AMPH ANKS1B ANXA4 AOPEP APOB APOC3 APOH ARFGEF3 ARHGAP18 ARHGAP24 ARHGAP29 ARL2 ARRDC4 ARSD ARSL ARX ASB9 ASCL1 ASCL2 ASPH ATP2A3 ATP2B1 ATP5MG ATP6AP1 ATP6V0B ATP6V0E1 ATP6V1G1 ATRAID B2M BACE2 BASP1 BBX BCAM BEX1 BEX2 BEX3 BIRC6 BSG BTG1 BTG2 C12orf75 C1QL1 C5 CADM1 CALB2 CALM3 CALR CALY CAMK1D CAPG CAPZB CAST CBLN1 CBX6 CCK CCNB1IP1 CCND1 CCNY CCSER1 CD109 CD164 CD320 CD36 CD63 CD81 CD99 CDH1 CDH17 CDH2 CDH8 CH25H CHD3 CHGA CHGB CHID1 CKB CLDN4 CLU CMTM6 CMTM8 COA3 COL27A1 COL5A2 COMT COX7A2L COX8A COXFA4 COXFA4L3 CPE CPQ CRH CRIP1 CRIP2 CRYBA2 CSTB CTNNA2 CTSA CTSD CTSL CTXN1 CXADR CYBA CYSTM1 DACH1 DCX DDC DHRS2 DIRAS3 DLK1 DMAC1 DMKN DNAJC12 DOK6 DPEP1 DPM3 DPP10 DPP4 DPP7 DPYSL5 DSC2 DST DUSP16 DUSP8 DZIP3 EDARADD EEF1A2 EGFL7 EIF4A2 EIF4EBP1 ELAPOR1 ELL2 ELMO1 EMC10 ENC1 ENPP2 EPAS1 EPB41L1 ERBB3 ERO1B ERP29 ESRRG ETS2 ETV1 EVL EZR F10 FAM107B FAM174A FAT3 FBXO17 FCGRT FOXP1 FRMD4B FRRS1L FSTL5 FTL FXYD2 FXYD3 FXYD6 GABRA2 GALNT13 GALNT14 GAP43 GAS2L3 GC GCG GCH1 GLB1 GLIS3 GLP1R GLS GLTPD2 GLUL GNAI1 GNAS GNG3 GNG5 GOLM1 GPC3 GPR37 GPX3 GRIA4 GRIN3A GRINA GRN GRSF1 GSTA4 GULP1 H1-10 H2AJ H2AZ1 H2BC21 H3-3B H4C3 HABP2 HADH HEPACAM2 HERC5 HEXA HINT1 HLA-A HLA-B HLA-C HLA-E HMGN3 HOPX HSBP1 IAPP ID1 ID2 ID3 ID4 IFI27L2 IFIH1 IGF1R IGFBP3 IGFBP5 INS INSM1 IQGAP2 IRF2BPL IRX1 IRX2 ITGA1 ITGB1 ITM2B ITPR3 JPT1 JUN JUND KCND3 KCNJ3 KCNJ6 KCNK16 KCNMA1 KCTD12 KIF12 KIF5C KLF6 KRT18 KRT19 KRT8 KRTCAP2 LAMP1 LAMP2 LAMTOR5 LDHA LDHB LDLRAP1 LGALS2 LGALS3BP LGMN LIMS1 LMNA LMX1A LRATD1 LRFN2 LRP11 LRPAP1 LRRN3 LSAMP LTBP3 LY6H M6PR MAGI2 MAP1A MAP1B MAP2 MCOLN3 MEF2C MEST METRN MGAT4A MIA2 MICOS10 MKLN1 MLEC MLLT11 MLXIPL MMP16 MNX1 MOB1B MPC2 MPP1 MRTFB MSI2 MT-ATP6 MT-CO2 MT-CYB MT-ND1 MT-ND2 MT-ND3 MTHFD2 MYH10 NBEA NCAM1 NDUFA1 NDUFA13 NDUFB1 NDUFC1 NEDD8 NEFL NEFM NENF NEU1 NEUROD1 NEXMIF NFASC NKX6-1 NMB NPAS3 NPC2 NPNT NPTX2 NR2F1 NR4A2 NRCAM NRP1 NSG1 NT5C3A NTM NTNG2 NUCB1 OCIAD2 OLFM2 OLFM3 ONECUT2 OPTN OS9 OTULINL P4HA2 PARM1 PARVB PAX4 PBXIP1 PCDH17 PCDH7 PCDH9 PCP4 PCSK1 PDIA3 PDIA4 PDK3 PDK4 PDX1 PEBP1 PEG10 PEMT PERP PET100 PHGDH PHIP PIGT PIP5K1B PIPOX PKIB PLAGL1 PLD5 PLIN2 PLIN3 PLXNA2 PPDPF PPM1K PPP1R14B PPP1R1A PPP3CA PRLR PROC PROX1 PRR13 PRSS23 PRUNE2 PSAP PSAT1 PTGER3 PTPRF PTPRN2 PVR QSOX1 RALYL RAMP1 RBP1 REEP1 RERE RETREG1 RGS17 RGS4 RHOU RNASEK RND3 ROBO2 RPL22 RPL27A RPS27A RPS29 RPS6KA3 RRBP1 S100A10 S100A11 SAMD11 SCARB2 SCN3A SCP2 SDC2 SDF4 SEC11A SEC11C SELENOH SELENOP SEMA3A SEMA3C SERF2 SERINC2 SERPINA1 SERPINE2 SERPINF2 SERPINI1 SEZ6L SFRP1 SGPL1 SGPP2 SIL1 SIX2 SLC18A1 SLC1A4 SLC2A3 SLC38A1 SLC40A1 SLC7A1 SLC7A2 SLC7A8 SMARCA2 SMC2 SMIM24 SMPD1 SNRPN SNTG1 SOBP SOD1 SORCS1 SORL1 SOX11 SOX5 SPART SPATS2L SPCS1 SPINK1 SPINT2 SPTSSB SRGAP3 SST SSTR2 ST13 ST8SIA3 ST8SIA4 STMN2 STXBP5L SUMF2 SVIL SYDE2 SYNE1 SYNE2 SYT11 SYT13 SYT4 TBCA TBL1X TCEAL4 TENT5A TFF3 THSD7A TM4SF4 TM4SF5 TMA7 TMBIM4 TMED4 TMED8 TMEM132B TMEM147 TMEM176A TMEM176B TMEM190 TMEM196 TMEM238 TMEM245 TMEM37 TMEM59 TMEM86B TMSB10 TMSB4X TMTC1 TNRC6B TOMM6 TPD52L1 TPH1 TPM1 TPP1 TRIM2 TRNP1 TSPAN14 TSPAN5 TTR TUBA1A TUBB TUBB2B TUBB3 TUSC3 TXNDC12 TXNIP UBL5 UCHL1 UCN3 UGT2B7 UQCR10 VAC14 VCAN VKORC1 VSTM2L VWA1 WDR83OS WFS1 XBP1 YBX1

Column: 125_2025_6605_MOESM2_ESM.xlsx-ESM_table_5-Unnamed_35
Genes (1437): A1CF ABCA5 ABCC8 ABHD12 ABLIM1 ACAT2 ACLY ACOT7 ACTB ACTL6A ACVR1C ACYP1 ADCY1 ADD3 ADGRB2 ADH5 ADH6 AGT AHCY AKAP12 ALDH16A1 ALDH1A1 ALDH7A1 ALDOC ALKBH7 ALYREF AMBP AMOTL1 ANAPC11 ANAPC15 ANKRD12 ANKRD36C ANKRD9 ANKS4B ANLN ANP32B ANP32E ANXA2 ANXA5 ANXA6 AP1S2 AP2S1 APLP2 APOLD1 APP ARF6 ARFGEF3 ARHGAP11A ARHGAP29 ARHGAP33 ARHGEF39 ARID3A ARL6IP1 ARL6IP6 ARMC1 ARMCX3 ARPC1A ARPC5 ARVCF ASCL1 ASCL2 ASF1B ASPHD1 ASPM ASPNAT ASRGL1 ASS1 ATAD2 ATAD3A ATAD5 ATP1B3 ATP2A3 ATP6AP1 ATP6V0A1 ATP6V0D1 ATP6V0E1 ATP6V1G1 ATP9A AURKA AURKAIP1 AURKB B2M B3GAT3 BACE1 BAIAP3 BANF1 BARD1 BAX BAZ1B BAZ2A BAZ2B BCAM BCAT2 BEX2 BEX4 BIRC5 BIRC6 BLM BLOC1S1 BMAL2 BNIP3 BNIP3L BRCA1 BRCA2 BRD7 BRD8 BRI3BP BRIP1 BTBD3 BTG3 BUB1 BUB1B BUB3 C12orf57 C12orf75 C1QL1 C1orf35 C21orf58 C2orf69 C4orf46 C9orf40 CACNA1A CACYBP CADPS CALB2 CALD1 CALM2 CALU CALY CAMK1D CAMK2N1 CAMK2N2 CAPG CAPNS1 CARHSP1 CASP2 CASP8AP2 CASR CAST CASZ1 CAT CBLN1 CBX1 CBX3 CBX5 CBX6 CCDC14 CCDC15 CCDC150 CCDC18 CCDC28B CCDC34 CCDC74A CCDC77 CCDC88A CCHCR1 CCNA2 CCNB1 CCNB2 CCND1 CCND3 CCNE2 CCNF CCNG1 CCP110 CCPG1 CCS CCT5 CD320 CD36 CD46 CD47 CD68 CD9 CD99 CDC20 CDC25A CDC25B CDC25C CDC45 CDC6 CDC7 CDCA2 CDCA3 CDCA4 CDCA5 CDCA7L CDCA8 CDK1 CDK16 CDK2 CDK2AP1 CDK4 CDK5RAP2 CDKN1C CDKN2C CDKN2D CDKN3 CDT1 CELF3 CELF4 CENPA CENPB CENPC CENPE CENPF CENPH CENPI CENPK CENPL CENPM CENPN CENPO CENPP CENPQ CENPS CENPU CENPV CENPW CENPX CEP128 CEP131 CEP135 CEP15 CEP152 CEP192 CEP295 CEP44 CEP55 CEP57 CEP57L1 CEP70 CEP78 CEP97 CERS4 CFL1 CHAF1A CHAF1B CHCHD10 CHCHD2 CHD6 CHEK1 CHEK2 CHGA CHGB CHMP2A CHTF18 CIB2 CIP2A CIRBP CIT CKAP2 CKAP2L CKAP5 CKB CKLF CKS1B CKS2 CLDN3 CLIC4 CLIP3 CLN6 CLSPN CLSTN3 CLTC CMC2 CMC4 CMIP CMSS1 CNN3 CNPY3 CNTLN CNTRL COL2A1 COL3A1 COL5A2 COL6A2 COMMD4 COPA COPS3 COQ2 COX20 COX8A COXFA4 CPAP CPE CPEB4 CREBRF CRELD1 CRIP1 CRYBA2 CSE1L CSRP2 CSTB CTCF CTDSPL2 CTHRC1 CTNNAL1 CTPS1 CTSD CTSV CTSZ CYB5B CYC1 CYCS CYP51A1 CYSTM1 DARS2 DBF4 DBI DCDC1 DCK DCP2 DCTN3 DCTPP1 DCXR DDB2 DDC DDT DDX11 DDX24 DDX39A DDX46 DEK DEPDC1 DEPDC1B DGCR8 DHFR DHPS DHRS2 DIAPH1 DIAPH3 DKC1 DLGAP5 DMC1 DNA2 DNAJC10 DNAJC12 DNAJC9 DNM1 DNMT1 DONSON DPP4 DPP6 DPY30 DSCC1 DSN1 DSP DTL DTYMK DUSP1 DUT DYNC2I2 DYNLT1 DYNLT2B E2F1 E2F2 E2F3 E2F7 EBP ECI1 ECT2 EDEM3 EEF1A2 EEF1B2 EEF2 EIF1AX EIF2AK2 EIF3E EIF4A2 EIF4EBP1 ELAVL1 ELOC ELOVL2 ELP5 EMC10 EMC9 EML2 EMP2 ENC1 ENHO ENY2 EPB41L1 EPB41L2 EPHX1 EPHX2 EPS8L2 ERC1 ERCC6L ERH ERO1B ESCO2 ESPL1 ESRP1 ESYT1 ETNK1 EVA1B EXO1 EXOC7 EXOSC8 EXOSC9 EXPH5 EZH2 F10 FAABTP FABP5 FADS1 FADS2 FAM107B FAM111A FAM111B FAM174A FANCA FANCD2 FANCG FANCI FANCL FAXDC2 FBL FBLN1 FBXO17 FBXO43 FBXO5 FEN1 FEV FFAR1 FIGNL1 FIRRM FIS1 FKBP1B FLNA FN1 FN3KRP FOXM1 FOXRED2 FRRS1L FSIP2 FSTL1 FTCD FTH1 FTL FUS FXYD2 G2E3 G3BP1 GABARAPL1 GABARAPL2 GABRB3 GAMT GAPDH GBA1 GC GCH1 GCHFR GCNT1 GEN1 GGCT GGH GINS1 GINS2 GINS4 GIPC2 GIPR GLG1 GLIS3 GLO1 GLRX5 GMNN GMPS GNAS GNG2 GNG5 GNL1 GNS GOLGA2 GOLGA4 GOLGB1 GOT1 GPAA1 GPATCH2L GPD1 GPI GPN3 GPSM2 GPX4 GRIA4 GRN GSTK1 GSTO1 GSTP1 GTSE1 GUSB GXYLT1 H1-1 H1-10 H1-2 H1-3 H1-4 H1-5 H2AC11 H2AC12 H2AC20 H2AC6 H2AX H2AZ1 H2AZ2 H2BC21 H3-3A H3-3B H3C2 H3C4 H4C3 HACD3 HAT1 HAUS1 HAUS2 HAUS4 HAUS6 HAUS8 HDAC2 HDGF HEBP1 HELLS HERC5 HERPUD1 HES1 HES4 HES6 HINT1 HINT2 HIPK2 HIRIP3 HJURP HLA-E HMGA1 HMGB1 HMGB2 HMGB3 HMGCR HMGCS1 HMGN1 HMGN2 HMGN3 HMGN5 HMGXB4 HMMR HNRNPA0 HNRNPA1 HNRNPA2B1 HNRNPA3 HNRNPAB HNRNPC HNRNPD HNRNPDL HNRNPF HNRNPH1 HNRNPH3 HNRNPK HNRNPM HNRNPR HNRNPU HNRNPUL1 HOOK3 HOPX HP1BP3 HPN HPRT1 HS6ST3 HSD17B12 HSD17B14 HSP90AA1 HSP90B1 HSPA2 HSPA5 HSPB1 HSPD1 HYLS1 IAPP ICA1 ICMT ID1 ID3 ID4 IDH2 IDI1 IDS IER3IP1 IFI27L1 IFITM3 IFT25 IGF2BP2 IGFBP2 IGFBP3 IGFBP5 IGFBP7 IGFBPL1 IKBIP ILF2 ILF3 IMMP1L IMPA2 INA INAFM1 INCENP ING2 IPO5 IPO9 IQGAP1 IQGAP3 IRF2BPL ISL1 ITGAE ITGB3BP ITPR1 JADE1 JAK1 JPT1 JPT2 JUNB KANK2 KAT6B KCNH6 KCNJ3 KCNJ6 KCNK16 KCNK17 KCTD3 KCTD9 KDM5B KHDRBS1 KIAA0586 KIF11 KIF12 KIF14 KIF15 KIF18A KIF18B KIF1A KIF20A KIF20B KIF22 KIF23 KIF2A KIF2C KIF3A KIF3B KIF4A KIF5B KIF5C KIFAP3 KIFC1 KLHDC8B KLHL23 KMT5A KMT5B KNL1 KNSTRN KNTC1 KPNA2 KPNA6 KPNB1 KRT18 KRT19 KRT8 LAPTM4A LASP1 LBR LDHA LDHB LDOC1 LIG1 LIN54 LLGL2 LMF2 LMNB1 LMNB2 LMX1A LNPK LONP2 LONRF2 LRP10 LRR1 LRRC26 LRRC45 LRRCC1 LRRFIP1 LRRN2 LSM2 LSM3 LSM4 LSM5 LSM6 LSM8 LSS LUC7L2 LY6E MAB21L4 MACROH2A1 MAD2L1 MAD2L2 MAFB MAGED1 MAGED2 MAGOHB MANF MAP1B MAP1LC3A MAP1LC3B MAP2K6 MAP6 MAP7D2 MAP9 MAPK8IP2 MAPRE3 MARCKS MASTL MAT2A MAZ MBNL2 MCF2L MCM10 MCM2 MCM3 MCM4 MCM5 MCM6 MCM7 MCM8 MCMBP MCUB MCUR1 MDH1 MDK MEA1 MELK MESD MEST MFAP2 MFAP4 MGME1 MIA2 MICOS10 MICOS13 MIDN MIS18A MIS18BP1 MKI67 MLH1 MLXIPL MMP24OS MMS22L MMUT MND1 MNS1 MNX1 MOB1B MORC4 MPHOSPH9 MRE11 MRPL11 MRPL37 MRPL51 MRPS26 MRPS6 MSH2 MSH6 MSMO1 MT-ND2 MT1F MT1X MTFP1 MTHFD1 MTHFD2 MTUS1 MXD3 MXD4 MXRA7 MYBL1 MYBL2 MYEF2 MYH9 MYL12A MYO19 MYO3A MZT1 MZT2A MZT2B N4BP2L2 NAA38 NAA50 NAB1 NABP2 NAP1L1 NAP1L4 NASP NAV2 NBEA NBR1 NCAPD2 NCAPD3 NCAPG NCAPG2 NCAPH NCAPH2 NCKAP5 NDC1 NDC80 NDE1 NDRG1 NDUFA2 NDUFA6 NDUFB1 NEBL NEIL3 NEK2 NELFE NEMP1 NENF NET1 NETO2 NEU1 NEURL1B NFASC NFATC2IP NFATC4 NFYB NIPSNAP1 NKX6-1 NME3 NME4 NNT NOL3 NONO NOP53 NOP56 NPTX2 NPW NRM NRXN1 NSD2 NSMCE4A NT5DC2 NTAN1 NUCB2 NUCKS1 NUCLEOLIN NUDCD2 NUDT1 NUDT15 NUF2 NUP107 NUP155 NUP50 NUP58 NUP62 NUP85 NUSAP1 OARD1 OCIAD2 ODC1 OIP5 ONECUT2 ORAI3 ORC1 ORC6 OS9 OTUB1 PA2G4 PABIR2 PAFAH1B3 PAGR1 PAICS PALM2AKAP2 PAM PAQR4 PARP1 PARP2 PARPBP PARVB PAX4 PAX6 PAXX PBK PBRM1 PBXIP1 PCLAF PCLO PCMTD1 PCNA PCSK1 PCSK1N PCYOX1 PDE4DIP PDIA6 PDK3 PDS5B PDZK1 PEG10 PEMT PFDN5 PFN1 PGAM1 PGP PGPEP1 PHF19 PHGDH PHLDB2 PHPT1 PHTF2 PI4K2B PIDD1 PIGX PIMREG PIN1 PJA2 PKIB PKMYT1 PKP4 PLAC8 PLCXD1 PLCXD3 PLD3 PLEKHA1 PLEKHB1 PLEKHJ1 PLIN3 PLK1 PLK2 PLK4 PLP2 PLPPR2 PLXNA2 PMAIP1 PNN PNRC1 PNRC2 POC1A POGLUT3 POLA1 POLA2 POLD1 POLD2 POLD3 POLE POLE2 POLH POLQ POLR2J POLR3K POP7 PPIA PPIH PPL PPM1G PPP1CA PPP1R14B PPP5C PRADC1 PRC1 PRDX2 PRDX4 PRDX5 PREPL PRIM1 PRIM2 PRKAR1A PRKDC PROC PROX1 PRPS2 PRPSAP1 PRR11 PRR13 PRRG4 PRSS23 PRSS3 PRTFDC1 PRUNE2 PSAP PSD PSIP1 PSMB2 PSMC3 PSMC3IP PSME2 PSME4 PSMG2 PSRC1 PTBP1 PTGES3 PTMA PTMS PTP4A2 PTPRF PTPRN PTPRN2 PTTG1 PURA PXMP2 QDPR QPCT QPRT QSER1 RAB11A RAB29 RAB3B RAB5IF RAB7A RAB8A RABAC1 RAC1 RAC3 RACGAP1 RAD1 RAD18 RAD21 RAD23A RAD51 RAD51AP1 RAD51C RAD51D RAD54L RALY RAMP1 RAN RANBP1 RANGAP1 RASA4 RASSF1 RB1 RBBP4 RBBP7 RBBP8 RBL1 RBM17 RBM8A RBMX RBP1 RCC1 RCCD1 RCN2 RDM1 RDX RECQL RECQL4 REEP2 REEP4 REEP5 RETREG1 REXO5 RFC1 RFC2 RFC3 RFC4 RFC5 RFLNB RFWD3 RFX3 RGS2 RGS4 RHEB RHNO1 RHOB RIC3 RIF1 RIMBP2 RIOK3 RIPPLY3 RMI1 RMI2 RNASEH2B RNASEH2C RNF11 RNF128 RNF157 RNF168 RNF26 RNF7 RNPS1 RPA1 RPA2 RPA3 RPH3AL RPL3 RPL35 RPL36A RPL39L RPL5 RPLP1 RPN2 RPP30 RPS16 RPS19 RPS20 RPS21 RPS27L RPS6KA3 RRM1 RRM2 RSRP1 RTKN2 RTL5 RTL8C RTN3 RTTN RUFY3 RUNDC3A RUNX1T1 RUVBL2 S100A10 S100A11 S100A6 SAC3D1 SAE1 SAMD1 SAMD11 SAMD12 SAMD5 SAP30 SAPCD2 SASS6 SAT2 SBDS SC5D SCD SCG2 SCG5 SCGN SCLT1 SCML1 SCN3A SCRN1 SDF2L1 SEC11C SEC31A SELENOM SEPHS1 SEPHS2 SEPTIN10 SEPTIN7 SERBP1 SERINC1 SERPINE2 SERPINF2 SET SEZ6L2 SF3B3 SFMBT1 SFPQ SGCD SGO1 SGO2 SGPL1 SH3BGRL3 SHC2 SHCBP1 SHMT1 SHMT2 SIDT2 SIVA1 SKA1 SKA2 SKA3 SKIC3 SLBP SLC1A4 SLC20A1 SLC25A40 SLC25A5 SLC29A4 SLC2A3 SLC2A4RG SLC38A2 SLC3A2 SLC43A2 SLC43A3 SLC6A4 SLC7A2 SLC7A8 SLF1 SLFN13 SMC1A SMC2 SMC3 SMC4 SMC5 SMCHD1 SMDT1 SMIM30 SMIM32 SMS SNAP25 SND1 SNRNP25 SNRPA SNRPA1 SNRPB SNRPC SNRPD1 SNRPD2 SNRPD3 SNRPE SNRPF SNRPG SNRPN SNTG1 SNX5 SORCS1 SORT1 SOX11 SOX4 SPAG5 SPATA33 SPATS2 SPATS2L SPC24 SPC25 SPDL1 SPIN4 SPTBN4 SQLE SQSTM1 SRGAP3 SRP9 SRPK1 SRRM1 SRRT SRSF1 SRSF10 SRSF2 SRSF3 SRSF4 SRSF7 SSRP1 SSTR1 SSTR2 SSX2IP ST8SIA3 STAG1 STAT3 STIL STMN1 STMN2 STX1A STXBP6 SUGP2 SUMO2 SUPT16H SUZ12 SVIP SVOP SYAP1 SYCE1L SYNE1 SYNE2 SYP SYPL1 SYT13 SYT17 SYT5 SYT7 TACC3 TAF15 TALDO1 TBC1D17 TBC1D31 TCEAL2 TCEAL4 TCERG1 TCF19 TCP1 TCTA TECR TEDC1 TEDC2 TENT5A TERF2IP TEX30 TFDP1 THOP1 TIMELESS TIMM10 TJP2 TK1 TM4SF4 TM7SF2 TMC4 TMEM106C TMEM107 TMEM109 TMEM123 TMEM160 TMEM18 TMEM190 TMEM237 TMEM238 TMEM258 TMEM37 TMEM54 TMEM59 TMEM86B TMEM97 TMEM98 TMPO TMPRSS6 TMSB10 TMSB15A TMSB4X TNRC6B TOLLIP TOMM40 TOMM5 TOP2A TOP3A TOPBP1 TP53INP1 TPD52 TPGS2 TPH1 TPI1 TPM1 TPM4 TPR TPRKB TPST2 TPX2 TRA2B TRAIP TRIM2 TRIM28 TRIM37 TRIM59 TRIP13 TRIR TRNP1 TROAP TSPAN1 TSPAN31 TSPAN4 TTF2 TTK TUBA1B TUBA1C TUBB TUBB4B TUBG1 TXN TYMS UBA2 UBALD2 UBE2C UBE2E3 UBE2I UBE2S UBE2T UBL3 UBR7 UCK1 UGT8 UHRF1 UNC13B UNC80 UNG UQCC2 UQCRQ USF2 USH1C USP1 USP13 USP34 USP37 UXT VAC14 VAMP2 VAT1 VBP1 VDAC3 VEGFA VIL1 VIM VKORC1 VLDLR VMP1 VPS13C VPS29 VPS41 VRK1 VTN VWA5B2 WDHD1 WDR54 WDR59 WDR62 WDR76 WDR90 WEE1 WNT4 WSB1 XPO1 XRCC1 XRCC2 XRCC5 XRCC6 YBX1 YEATS4 YIF1A YIPF4 YPEL1 YPEL2 YPEL5 YWHAH YWHAQ ZBTB20 ZBTB38 ZBTB7A ZCRB1 ZDBF2 ZDHHC12 ZFP36L1 ZFP91 ZFTRAF1 ZGRF1 ZKSCAN1 ZNF367 ZNF43 ZNF483 ZNF519 ZNF620 ZNF66 ZNF704 ZNF714 ZNF724 ZNF726 ZNF738 ZNHIT1 ZWILCH ZWINT

Column: 125_2025_6605_MOESM2_ESM.xlsx-ESM_table_5-Unnamed_42
Genes (571): AAK1 ABHD15 ACLY ACOT7 ACSL1 ACTB ACTN4 ACVR1C ADAMTS5 ADCY1 ADCY2 ADCYAP1 ADGRG2 ADH6 AGPAT2 AGT AK5 AKAP12 ALCAM AMBP AMIGO2 ANK2 ANKS1B ANXA4 ANXA6 AOPEP AP1S2 APCDD1 APOA1 APOB APOC1 APOC3 APOE APOH AQP10 AQP3 ARF5 ARFGEF3 ARHGAP24 ARHGAP29 ARHGEF26 ARPC1B ARRDC4 ARSL ARX ASCL1 ASCL2 ASGR1 ASPH ATP1A1 ATP2B1 ATP6AP2 AUTS2 B2M BACE2 BAMBI BBLN BCAT2 BSG BTG1 C12orf57 C1orf21 CACNA1D CACNA2D1 CALB2 CALD1 CAMK1D CAMK2N1 CAPG CASR CAST CBLN1 CBX6 CCDC198 CCDC68 CCND2 CCS CCSER1 CD302 CD59 CD68 CD74 CDH2 CDH8 CDHR3 CDKN1C CELSR2 CEP15 CHGA CHST9 CLDN4 CLU CMTM6 CMTM8 CNKSR3 CNTN1 COA3 COL14A1 COL5A2 COPS9 COXFA4L3 CRH CRIP1 CRIP2 CRY2 CRYBA2 CTNNA1 CTNND2 CXADR CXCL12 CYBA CYCS CYRIB DAAM1 DCC DCDC1 DDAH1 DDC DGKH DHRS2 DHRS7 DLK1 DMKN DNAJC12 DNAJC3 DPP10 DPP4 DPP6 DSC2 DSCAML1 DUSP6 EEF1A2 EGFL7 EIF1B ELAVL4 ELL2 ELMO1 EMC10 EMP2 ENO1 ENPP2 EPAS1 EPB41L3 EPCAM ERN1 ETV1 EVA1B EXOC6 F10 FABP5 FAM131C FAM181B FAM89A FAT1 FAXDC2 FBXO17 FBXO2 FEV FFAR1 FFAR4 FGD6 FGF14 FKBP11 FKBP1A FNIP2 FOXA2 FSTL5 FTL FXYD2 FXYD3 FXYD6 FZD1 GABRB3 GAD2 GADD45G GALNT13 GAP43 GAPDH GAS2L3 GC GCG GCH1 GCHFR GCNT1 GDAP1L1 GGCT GHRL GLG1 GLIS3 GLS GLUL GNAS GNG2 GNG4 GOLM1 GPBAR1 GPC3 GPD1 GPR160 GPR37 GPX3 GRIA3 GRIA4 GRIN3A GRINA GRM1 GRN H2AC6 H2AZ1 H3-3B HDAC1 HEPACAM2 HES1 HES6 HHEX HIPK2 HLA-A HLA-E HMGCS1 HOPX HPS1 HS6ST3 HTRA1 IAPP ICA1L ID1 ID2 ID3 IER2 IFIH1 IFT57 IGF1R IGFBP2 IGFBP3 IGFBP7 IGFBPL1 IGSF21 INS INSIG1 IQGAP1 ISG15 ISL1 ISYNA1 ITGA1 ITGB8 ITM2C ITPR1 ITPR2 JAM3 JPT1 JUND KCNJ8 KCNK17 KCTD12 KCTD8 KLF5 KLF6 KRT18 KRT19 KRT8 LAPTM4B LDHA LDHB LDLRAP1 LENG8 LEPR LEPROT LGALS2 LMNA LMX1A LRATD1 LSAMP LY6E LY6H MAP2 MAP9 MAPK10 MAPK13 MAPKAPK2 MAPRE1 MBOAT7 MCOLN3 MEF2C METRN MFAP4 MGLL MGST1 MLLT3 MLXIPL MNX1 MRTFB MT-ND1 MT-ND2 MT-ND3 MT-ND4L MT-ND6 MT1X MYL12A NAV1 NBEA NDRG1 NDUFA12 NEFM NEUROD1 NFATC2IP NHERF1 NIPSNAP1 NKX6-1 NPC2 NPTX2 NPW NR4A2 NREP NTNG2 NUAK1 NUCKS1 NUDT4 OCIAD2 OLFM3 OLFML3 OTULINL PALLD PALM2AKAP2 PARM1 PARVB PAX6 PBLD PBX1 PBX3 PBXIP1 PCBD1 PCDH17 PCSK1 PCSK2 PDE3B PDE4D PDK3 PDK4 PDLIM1 PEG10 PEMT PERP PFKL PFKP PFN2 PHACTR2 PHGR1 PIGT PIP5K1B PLAGL1 PLCXD3 PLD5 PLEKHA1 PLEKHA6 PLIN2 PLIN3 PLK2 PLPP7 PLPPR5 PLS3 PLXDC2 PLXNA2 POU2F2 POU6F2 PPIB PPL PPP1CB PPP1R14B PPP1R1A PPP1R3B PRDX4 PRICKLE2 PROC PROX1 PRR13 PRSS12 PRXL2A PSD3 PSIP1 PSME4 PTGER3 PTPRD PTPRF PTPRN QDPR RAB11FIP1 RAB29 RAB32 RAB3B RAB3C RABL6 RALGPS2 RASD1 RASSF6 RBM47 RBP4 RDH10 RERE REXO2 RFX6 RHOU RIPPLY3 RNASE4 RNF8 ROBO2 RPL26 RPL36A RPP25 RPS27L RPS6KA3 RRBP1 RTN4 RYBP S100A10 S100A11 S100A13 S100A16 S100A6 SALL1 SAMD5 SAT1 SCAMP5 SCD SCG2 SCG5 SCGN SCP2 SDC2 SEC11C SEC61A1 SEC61B SEC62 SEMA3A SEPTIN6 SERF2 SERINC2 SERPINA1 SERPINE2 SERPINI1 SEZ6L SFRP1 SGCD SHISA5 SIL1 SIX2 SLC12A2 SLC12A5 SLC16A9 SLC18A1 SLC18A2 SLC22A17 SLC25A4 SLC25A53 SLC29A1 SLC2A1 SLC2A13 SLC2A3 SLC30A8 SLC35F3 SLC37A4 SLC38A1 SLC38A11 SLC39A14 SLC3A2 SLC44A1 SLC4A8 SLC7A2 SLC7A8 SLCO3A1 SMC2 SMIM24 SOAT1 SPECC1 SPINK1 SPTSSB SQSTM1 SRGAP3 SSBP3 SSR3 SST SSTR1 SSTR2 SSX2IP ST18 ST3GAL1 STARD10 STAT3 STMN1 STXBP5L SURF4 SV2C SYNE2 SYT11 SYT13 SYT17 SYT5 SYT7 TAGLN2 TAGLN3 TAMALIN TBC1D24 TBC1D4 TBL1X TECR TENM2 TENT5C TGOLN2 THSD4 TIAM1 TJP2 TLCD4 TLE1 TLE3 TM4SF4 TMBIM6 TMED3 TMEM130 TMEM164 TMEM190 TMEM236 TMEM238 TMEM54 TMEM65 TMEM98 TMPRSS6 TMSB10 TMSB4X TMTC1 TNFSF10 TP53I13 TPH1 TPI1 TPM1 TPM3 TRNP1 TSPAN1 TSPAN5 TTR TUBA1A TUBA1B TUBA1C TUBB TUBB1 UBA52 UBE2E3 UBE2S UCN3 UCP2 UGT2B7 UGT8 UPF3A USP18 VAC14 VAMP8 VEGFA VEGFB VGF VIM VSTM2A VSTM2L VTN WNT4 WWC1 XBP1 YBX3 YWHAB ZBTB16 ZFP36L1 ZFX ZKSCAN1 ZNF326

Column: 125_2025_6605_MOESM2_ESM.xlsx-ESM_table_6-ESM_table_6_Differentially_expressed_genes_in_SC-beta_cells_and_SC-alpha_cells_in_combined_analysis_adjusted_for_sample
Genes (127): AMBP APOC1 APOE ARRDC4 ARSD ARSL ASCL1 ASPH ATP5F1E ATP6AP2 B2M BSCL2 BTG2 C1QL1 CABP7 CADM1 CALB2 CD99 CDH17 CDKN1C CHGB CITED2 CRIP1 CYBA DHRS2 DLK1 DNAJC22 DUSP1 EGFL7 EGR1 EIF2S3 ELAVL3 EPAS1 EZR FBXO17 FEV FNIP2 FOS FOSB FXYD2 FXYD3 G6PC2 GAPDH GCG GCK GET1 GIP GNAS GNG3 GPI GSTP1 GUCY2C IFI6 IGFBP2 IGFBP3 IGFBP5 IGSF1 JUN JUNB JUND KCNK16 KCTD12 KIF5C KLF6 LDHA LZTS1 MCL1 MDK METRN MT-ATP6 MT-CO2 MT-ND4 MT-ND4L MT-ND5 MT1E MT1F MT1X MT2A NEFM NPW OLFM2 PAK3 PARM1 PARVB PCSK1 PDK3 PEMT PLAGL1 PLCE1 PLS3 PLXNA2 PRDX4 RAB11A RAMP1 RPL10 RPL6 RTN1 S100A11 S100A6 SCG5 SGCD SLC2A1 SORCS1 SPINK1 SPINT2 SSTR2 STMN2 STMN4 SYT11 TBL1X TCF4 TMEM190 TMEM37 TMEM59L TPI1 TSPAN1 TTR TUBA1A TXNIP UBL3 UCN3 USP11 VEGFA VGF VWA5A WSB1 ZFP36L2

Column: 125_2025_6605_MOESM2_ESM.xlsx-ESM_table_6-Unnamed_8
Genes (67): AGT ARID3A ARSD C1QL1 C2CD4A CCK CD99 CHGA CHGB CITED2 CYCS DCC DCX DPP4 EIF2S3 FDPS FXYD3 GC GCG GNAS GRIN3A H3-3A HLA-A ID2 LRATD1 MEF2C METRN MT-ATP6 MT-ATP8 MT-CO3 MT-CYB MT-ND1 MT-ND3 MT-ND4 MT-ND4L MT-ND5 MT2A NPNT NPW NR2F1 PAK3 PDK3 PHLDA2 PLK2 PPP1R1A PTPRF PTPRN S100A11 S100A6 SCG2 SCG5 SCT SDC2 SLC3A2 SLC7A8 SMC2 SST STMN2 TAGLN2 TMEM190 UBA1 UCN3 USP11 VGF VSTM2A VTN ZDBF2

Column: 125_2025_6605_MOESM2_ESM.xlsx-ESM_table_6-Unnamed_16
Genes (65): ABCC8 ADCY1 ALCAM APOB ARSL ASB9 B2M BASP1 CACNA2D1 CALY CASR CD36 CD99 CDK16 CHGB CIRBP CRMP1 DIAPH2 DPEP1 DTNA EIF2S3 FTCD G6PC2 GCG GIP GNG2 GNG3 IAPP ID1 IGFBP2 INPP5F JUND LGALS3BP NAIP NAP1L3 NPTX2 OFD1 PGF PLIN2 PLPPR5 PLXNC1 PRDX4 PRSS3 RAMP1 S100A11 S100A13 SAT1 SERPINE2 SGPP2 SSBP4 ST6GALNAC5 STMN2 STMN4 SYNJ2 TBL1X TMEM190 TMSB4X TPH1 TSPAN1 TTC3 TUBA1A UBA1 UBL3 USP11 ZNF208

Column: 125_2025_6605_MOESM2_ESM.xlsx-ESM_table_6-Unnamed_24
Genes (113): ABHD14A ACTB ACTG1 ACVR1C ADCYAP1 AGT ALDH1A1 APOH ARRDC4 ARSD ARSL ARX ASB9 ASPH BCAM BTBD17 BTG1 C2CD4A C2CD4B CALD1 CD320 CD59 CD63 CD99 CDK16 CHGA CRH CTSZ DCC DCX DGAT2 DIAPH2 DIRAS3 DPEP1 EGFL7 EIF2S3 ELAPOR1 ERO1B ETV1 FFAR1 FKBP1B FTH1 FTL FXYD2 GCG GHRL GSTP1 GYG2 HMGCS2 HS3ST5 ID1 ID2 ID4 IGDCC3 IGFBP2 ISL1 JUNB KCTD12 LMO2 MDK MEF2C MFAP4 MGST1 MT-ND4L MT-ND5 NICOL1 NPHS1 NREP NSG2 OCIAD2 OFD1 PCSK2 PDK3 PKIB PNPLA4 PRDX4 PTPRN QDPR QPRT RASGRF1 RPS3 RRBP1 RUNX1T1 SCG5 SEMA3A SERPINA1 SERPIND1 SERPINF2 SERPINI1 SLC30A8 SLC3A2 SMC2 SOX4 SPOCK3 SSR4 SST STXBP6 TBL1X TF TFF3 TFPI2 TIMP1 TMEM190 TMEM54 TMSB10 TMSB4X TSPAN2 UBA1 USP11 VIL1 VKORC1 WNT4 ZNF703

Column: 125_2025_6605_MOESM2_ESM.xlsx-ESM_table_7-ESM_table_7_Differentially_expressed_genes_in_SC-beta_cells_from_individual_differentiations
Genes (165): ANXA1 APOB APOC1 APOE ARRDC4 ARSD ARSL ASB9 ASCL1 ASCL2 ASPH ATP5F1E ATP6AP2 B2M BACE2 BASP1 BEX3 BSCL2 BTG1 BTG2 C12orf57 C1QL1 CABP7 CADM1 CALB2 CASK CCDC144A CD99 CDH17 CDK16 CDKN1C CHGB CITED2 CRIP1 CRYBA2 CTSD CYBA DAAM1 DCX DHRS2 DLK1 DNAJC22 DUSP1 EGFL7 EGR1 EIF2S3 ELAVL3 EPAS1 EZR FBXO17 FEV FNIP2 FOS FOSB FXYD2 G6PC2 GAPDH GC GCG GCK GET1 GIP GNAS GNG3 GPI GPX3 GSTP1 GUCY2C HES1 ID1 IER2 IFI6 IGFBP2 IGFBP3 IGFBP5 IGSF1 JUN JUNB JUND KCNK16 KCTD12 KIF12 KIF5C KLF6 KRT17 KRT19 LDHA LZTS1 MCL1 MDK METRN MT-ATP6 MT-CO2 MT-ND4 MT-ND4L MT-ND5 MT1E MT1F MT1X MT2A NBEA NPW NR4A2 NRXN1 OLFM2 PAK3 PARM1 PARVB PCSK1 PDK3 PEG10 PEMT PLAGL1 PLCE1 PLS3 PLXNA2 PRDX4 RAB11A RAMP1 RBP4 RGS4 RPL10 RPL6 RTN1 S100A11 S100A6 SAMD11 SAT1 SCG5 SERPINA1 SGCD SLC2A1 SMC2 SNU13 SORCS1 SPINK1 SPINT2 SRP14 SSTR2 STMN2 STMN4 SYT11 TBL1X TCF4 TM4SF4 TMEM190 TMEM37 TMEM59L TMSB4X TPI1 TSPAN1 TTR TUBA1A TXNIP UBA1 UBL3 UCN3 USP11 VEGFA VGF VTN VWA5A WSB1 ZDBF2 ZFP36L2

Column: 125_2025_6605_MOESM2_ESM.xlsx-ESM_table_7-Unnamed_23
Genes (230): AAK1 ABCC8 ADCY1 AKAP12 ALCAM AMBP AMN ANKRD12 APOB APOC1 ARGLU1 ARID1B ARRDC4 ARSL ASB9 ASCL1 ASCL2 ASPH ATF3 ATP9A B2M BACE2 BAIAP3 BASP1 BAZ2B BPTF BTG1 BTG2 C12orf75 C14orf132 CACNA1A CACNA2D1 CALY CAPN2 CASR CBX5 CCDC144A CD36 CD99 CDH17 CDK16 CHD7 CHGA CHGB CIRBP CLU CRMP1 CRYBA2 CSRNP3 CXCL12 CXXC4 CYSTM1 DBI DCDC1 DDX17 DIAPH2 DPEP1 DPYSL2 DST DTNA DUSP1 DYNC1LI2 EGR1 EIF2S3 ELAVL3 ETV1 FCGRT FEV FGD4 FGF12 FKBP11 FOS FOSB FOXP1 FOXP2 FTCD FXYD3 G6PC2 GAP43 GC GCG GCLM GET1 GIP GLS GNG2 GNG3 GSTP1 H2AC6 H3-3B HADH HES1 HMGN1 HMGN2 HNRNPU HOPX IAPP ID1 ID2 ID4 IER2 IFI6 IGFBP2 IGFBP3 INPP5F INS IRF2BP2 ITGA1 ITGB1 JUN JUNB JUND KAT6B KCNK17 KLF6 KMT2A L3MBTL1 LDHA LGALS2 LGALS3BP LUC7L3 MANF MARCKS MCL1 METAP2 METRN MIDN MMUT MT-ND4 MT1X MT2A NAIP NAP1L1 NAP1L3 NDN NDRG1 NEFL NEFM NKTR NLRP2 NPAS4 NPTX2 NPW NR4A1 NR4A2 NREP NRXN1 NUCB2 NUCKS1 NUDT4 OFD1 PALLD PARVB PAX6 PCP4 PCSK1N PDK4 PEMT PGF PHIP PLCXD3 PLIN2 PLPPR5 PLXNC1 PPL PPP1R1A PRDX4 PRPH PRSS3 RAMP1 RASSF6 RBM39 RBP4 RFX3 RFX6 RGS2 RHOB RIMS2 RPL6 RPS10 RSRC2 RUFY3 S100A10 S100A11 S100A13 SAT1 SCG2 SCGN SCP2 SDF2L1 SERPINE2 SFPQ SGPP2 SLC3A2 SMC2 SORBS2 SOX4 SPINK1 SQSTM1 SRSF11 SSBP4 SST ST6GALNAC5 STMN2 STMN4 SYNJ2 TAMALIN TBL1X TCF4 TM4SF4 TMEM141 TMEM190 TMSB4X TNFSF10 TNRC6A TPH1 TPM3 TSPAN1 TTC3 TUBA1A TXNIP UBA1 UBL3 USP11 ZDBF2 ZFP36L2 ZKSCAN1 ZNF208 ZNF292 ZNF608
